Gene lists read by software from the paper's tables and supplementary files (Rummagene). Names were converted to human gene symbols, whatever the organism studied; row order is not kept.

Genes (26): NDUFA10, NDUFS4, PTCD3, SLC25A4, NAXE, MRPL38, RRM2B, LIG3, ATP6AP1, DARS2, MCOLN1, UFM1, LPIN1, MICOS13, NFU1, MRPL44, NDUFAF5, ETFDH, CLPP, ALDH18A1, PEX1, MRPS25, TIMMDC1, DLD, TWNK, SLC25A42
Column: 13073_2022_Article_1019.nxml--Genetic_diagnosis
Caption: pathogenic variants. This procedure led to a genetic diagnosis of 32 unsolved cases, representing **1**  Summary of cases diagnosed via RNA-seq. AE: aberrant expression, AS: aberrant splicing, MAE: mono-allelic expression, Var: intronic variant detected via RNA-seq. Variant coordinates and further details are provided in Additional file 1: Table S1C19orf70MRPL38DARS2NFU1SLC25A4TIMMDC1TWNKNAXEDLDMRPS25NDUFA10LIG3UFM1PEX1CLPPMCOLN1NDUFAF5TAZALDH18A1NDUFS4SLC25A42MRPL44LPIN1RRM2BETFDHATP6AP1PTCD3

Paper: PMC8981716
